Paper: PMC12057259
Source: Rummagene, which extracts columns of genes from supplementary tables. Genes are given as human symbols even where the study used another organism, and not in the table's order.

Column: 12864_2025_11613_MOESM1_ESM.xlsx-Table_S5-Table_S5_abbreviated_table
Genes (24): CCNB2, CYP11A1, CYP17A1, CYP19A1, DMRT1, ESRRB, ESRRG, FLVCR1, FOS, FSHR, GAPDH, GATA2, GATA4, HSD17B3, HSD3B1, LHCGR, MGP, NR2F1, NR5A1, NR5A2, SOX9, TBXT, TF, TRPS1
